Paper: PMC10935810
Gene lists read by software from the paper's tables and supplementary files (Rummagene). Names were converted to human gene symbols, whatever the organism studied; row order is not kept.

Column: 40246_2024_592_MOESM1_ESM.xlsx-S1-Supplementary_data_S1_PPEIP_genes_used_in_study_promoter_DNA_methylation_analysis_n_523
Genes (519): ACP1, ACP2, ACP3, ACP5, ACP6, ADCY8, AKAP11, AKAP5, AKT1, ALPI, ALPL, ALPP, ANAPC4, ANAPC5, ANAPC7, ANK1, ANKLE2, ANKRD28, ANKRD44, ANKRD52, ANP32E, AP3B1, APTX, ARPP19, ATP1A1, ATP1A2, ATP2B4, B3GAT3, BAD, BAG4, BCL2, BMP2, BMP2K, BOD1, BPGM, BPNT2, CA3, CABIN1, CADM4, CALM1, CALM2, CALM3, CAMK2G, CARHSP1, CCDC8, CD22, CD2BP2, CD300A, CD33, CDC14A, CDC14B, CDC14C, CDC25A, CDC25B, CDC25C, CDC27, CDC5L, CDH2, CDH5, CDK5RAP3, CDKN1B, CDKN3, CEACAM1, CEP192, CHCHD3, CHP2, CLEC12B, CNST, CPPED1, CRY1, CRY2, CSF1R, CSK, CSRNP2, CSRNP3, CTDP1, CTDSP1, CTDSP2, CTDSPL, CTDSPL2, CTNNB1, CTSC, CTTNBP2NL, CYCS, DAB2IP, DDX31, DLG1, DLG2, DLG4, DMPK, DNAI7, DNAJC6, DOLPP1, DRD2, DUSP1, DUSP10, DUSP11, DUSP12, DUSP14, DUSP15, DUSP16, DUSP18, DUSP19, DUSP2, DUSP22, DUSP23, DUSP26, DUSP28, DUSP29, DUSP3, DUSP4, DUSP5, DUSP6, DUSP7, DUSP8, DYNLT4, DZIP3, EEPD1, EGFR, EIF2AK2, EIF2AK3, EIF4EBP1, ELFN1, ELFN2, ELL, ENOPH1, ENSA, EPHX2, EPM2A, ERBB2, EYA1, EYA2, EYA3, EYA4, FARP1, FBP1, FBP2, FBXL2, FCRL2, FCRL3, FCRL6, FER, FIG4, FKBP15, FKBP1A, FKBP1B, FLT4, FOXO1, FRS2, G6PC1, G6PC2, G6PC3, GHR, GNAI2, GPATCH2, GPLD1, GRB2, GRIN3A, GRXCR1, GSK3B, GTF2F1, HDHD2, HMGCR, HSP90AB1, HSP90B1, HTT, IER5, IFNG, IGFBP3, IKBKB, IKBKE, IL1RAP, ILKAP, IMPA1, IMPA2, INPP1, INPP4A, INPP4B, INPP5A, INPP5B, INPP5D, INPP5E, INPP5F, INPP5J, INPP5K, INPPL1, IQGAP1, IRS2, ITGA1, ITGA2, JAK1, JAK2, JAK3, JUP, KAT2A, KCNN4, KCNQ1, KIF3A, KIFAP3, LCK, LGALS3, LHPP, LILRB1, LILRB2, LMTK2, LMTK3, LPIN1, LPIN2, LPIN3, LRRC4B, MAGI2, MAP2K7, MAP3K5, MAPK1, MAPK14, MAPK3, MAPT, MAST2, MASTL, MDP1, MEF2C, MET, MFHAS1, MGAT5, MINPP1, MPHOSPH10, MPRIP, MTMR12, MTMR14, MTMR2, MTMR3, MTMR4, MTMR6, MTMR7, MTMR9, MTOR, MVP, MYH3, MYH6, MYH8, MYO1D, MYOZ1, MYOZ2, NANP, NCK1, NCKAP1L, NEK2, NFATC2, NHERF1, NHERF2, NKD1, NPNT, NT5C, NTRK3, NUAK1, NUDT16, NUDT18, NUDT5, PABIR1, PANK4, PARD3, PCIF1, PDGFRB, PDLIM4, PDP1, PDP2, PDPR, PDXP, PFKFB2, PFKFB3, PFKFB4, PGAM5, PGP, PHACTR1, PHACTR2, PHACTR3, PHACTR4, PHLPP1, PHLPP2, PHOSPHO1, PHOSPHO2, PHPT1, PIK3R1, PIK3R2, PIKFYVE, PKMYT1, PLEK, PNKP, PPA2, PPARA, PPARG, PPARGC1B, PPEF2, PPFIA1, PPFIA2, PPFIA3, PPFIA4, PPFIBP1, PPFIBP2, PPM1A, PPM1B, PPM1D, PPM1E, PPM1F, PPM1G, PPM1H, PPM1J, PPM1K, PPM1L, PPM1M, PPME1, PPP1CA, PPP1CB, PPP1CC, PPP1R10, PPP1R11, PPP1R12A, PPP1R12B, PPP1R12C, PPP1R13B, PPP1R13L, PPP1R14A, PPP1R14B, PPP1R14C, PPP1R14D, PPP1R15A, PPP1R15B, PPP1R16A, PPP1R16B, PPP1R1A, PPP1R1B, PPP1R1C, PPP1R2, PPP1R3A, PPP1R3B, PPP1R3C, PPP1R3D, PPP1R3E, PPP1R3G, PPP1R7, PPP1R8, PPP1R9A, PPP1R9B, PPP2CA, PPP2CB, PPP2R1A, PPP2R1B, PPP2R2A, PPP2R2B, PPP2R2C, PPP2R2D, PPP2R3A, PPP2R3C, PPP2R5A, PPP2R5B, PPP2R5C, PPP2R5D, PPP2R5E, PPP3CA, PPP3CB, PPP3CC, PPP3R1, PPP3R2, PPP4C, PPP4R1, PPP4R2, PPP4R4, PPP5C, PPP6C, PPTC7, PSPH, PSTPIP1, PSTPIP2, PTEN, PTK2, PTN, PTP4A1, PTP4A2, PTP4A3, PTPDC1, PTPMT1, PTPN1, PTPN11, PTPN12, PTPN13, PTPN14, PTPN18, PTPN2, PTPN21, PTPN22, PTPN23, PTPN3, PTPN4, PTPN5, PTPN6, PTPN7, PTPN9, PTPRA, PTPRB, PTPRC, PTPRCAP, PTPRD, PTPRE, PTPRF, PTPRG, PTPRH, PTPRJ, PTPRK, PTPRM, PTPRN, PTPRN2, PTPRO, PTPRQ, PTPRR, PTPRS, PTPRT, PTPRU, PTPRZ1, PVRIG, PXN, RBM26, RCAN1, RCAN2, RCAN3, REG1A, RIMBP2, RIPK3, RNGTT, ROCK1, ROCK2, ROS1, RPA2, RPAP2, RRP1B, SACM1L, SAG, SBF1, SBF2, SEMA4D, SET, SFI1, SGPP1, SGPP2, SH2D4A, SH3GL1, SH3RF2, SH3YL1, SHOC2, SIGLEC10, SIGLEC11, SIRPA, SKAP1, SLC39A10, SLC6A3, SLC7A14, SLC9A1, SLITRK1, SLITRK3, SLITRK5, SLITRK6, SMAD2, SMAD3, SMG5, SMG7, SMTNL1, SNX3, SOD1, SPHK1, SPOCD1, SPRED1, SPZ1, SSH1, SSH2, SSH3, SSU72, STAT1, STAT3, STAT6, STAU1, STRN, STRN3, STRN4, STX17, STYX, STYXL1, SYK, SYNJ1, SYNJ2, SYTL2, TBK1, TERF2IP, TESC, TGFB2, TIMM50, TIPRL, TMEM132D, TMEM225, TNF, TOX4, TP53, TPTE, TPTE2, TRAF2, TRAF3, TRIO, TRPC4AP, TSC1, TSC2, TSKS, UBASH3B, UBLCP1, VCP, VRK3, WDR81, WDR82, WNK1, ZCCHC9, ZEB2, ZFYVE1

Column: 40246_2024_592_MOESM1_ESM.xlsx-S6-Supplementary_data_S6_Number_of_cancer_samples_identified_with_epimutations_in_PPEIP_gene_promoters_and_those_considered_recurrent_and_rare
Genes (160): ACP1, ACP2, ACP3, ACP5, ACP6, ADCY8, AKAP5, ANK1, ANKRD44, ATP1A2, BMP2, BMP2K, CA3, CADM4, CCDC8, CDC25B, CDH2, CDKN3, CEACAM1, CHP2, CPPED1, CRY1, CSRNP3, CTDSPL, DNAJC6, DOLPP1, DRD2, DUSP15, DUSP2, DUSP22, DUSP23, DUSP26, DUSP4, DUSP5, DYNLT4, EGFR, ELFN2, EPHX2, EPM2A, EYA1, EYA2, EYA4, FBP1, FBP2, FBXL2, FKBP1B, FLT4, FOXO1, G6PC3, GHR, GRIN3A, GTF2F1, IGFBP3, INPP4B, INPP5B, INPP5J, IRS2, ITGA1, JAK3, JUP, KAT2A, KIFAP3, LGALS3, LMTK3, LRRC4B, MAGI2, MAPT, MEF2C, MGAT5, MTMR7, MTMR9, NANP, NFATC2, NHERF2, NKD1, NPNT, NT5C, NTRK3, NUAK1, NUDT16, PARD3, PDLIM4, PFKFB2, PFKFB3, PFKFB4, PGAM5, PHACTR2, PHACTR3, PHOSPHO1, PIK3R1, PPARA, PPARG, PPFIA2, PPM1E, PPM1H, PPM1M, PPP1R13B, PPP1R14A, PPP1R14C, PPP1R16A, PPP1R16B, PPP1R1A, PPP1R1B, PPP1R3B, PPP1R3C, PPP1R3E, PPP1R3G, PPP1R9A, PPP2R2B, PPP2R2C, PPP2R3A, PPP3CC, PPP4R2, PSTPIP2, PTN, PTPN13, PTPN5, PTPN6, PTPRB, PTPRD, PTPRG, PTPRM, PTPRN, PTPRN2, PTPRO, PTPRQ, PTPRR, PTPRS, PTPRT, PTPRU, PTPRZ1, REG1A, RIPK3, ROCK1, ROCK2, ROS1, RPA2, SBF2, SGPP1, SGPP2, SH2D4A, SH3RF2, SIRPA, SKAP1, SLC6A3, SLC7A14, SLITRK1, SLITRK3, SLITRK5, SLITRK6, SPHK1, SPOCD1, SSH3, STAT6, SYK, TESC, TGFB2, TMEM132D, UBASH3B, ZEB2
